Paper: PMC11283604
Gene lists read by software from the paper's tables and supplementary files (Rummagene). Names were converted to human gene symbols, whatever the organism studied; row order is not kept.

Column: Vetworld-17-1227.nxml-Table-3-MUC_type
Genes (7): MUC15, MUCL1, MUC6, MUC2, MUC16, MUC4, MUC5B

Column: Vetworld-17-1227.nxml-Table-4-Gene
Genes (10): MUC6, MUC5AC, MUC4, EGFR, ICAM1, LGALS3, ESR1, CTNNB1, TP53, SRC

Column: Vetworld-17-1227.nxml-Table-5-Gene
Genes (10): MUC16, MUC20, MUC21, ERBB3, MUC15, MUC7, MUC1, MUC13, ERBB2, MUC6
